Paper: PMC12151025
Source: Rummagene, which extracts columns of genes from supplementary tables. Genes are given as human symbols even where the study used another organism, and not in the table's order.

Column: medi-104-e42584.nxml-Table_1-Symbol
Genes (14): ACAP1, ADCY4, ADORA3, AJAP1, CATSPERB, CD177, CRYZ, FCHO1, GGT5, GRIN2A, LRRC39, P2RX1, PTGDS, TSPAN11

Column: medi-104-e42584.nxml-Table_5-Symbol
Genes (20): ACP5, ALOX5AP, CD36, CTSL, EFEMP1, FBLIM1, FBLN5, FSTL1, GAS6, IBSP, IGFBP7, LIPA, MFGE8, MMP12, MMP9, MYH10, PPP1R14A, PTGDS, TNC, TPM2

Column: medi-104-e42584.nxml-Table_10-Exposure
Genes (10): CD52, CSF1R, H1-4, H1-5, H2AC12, H2AC13, H2AC14, H2BC14, H2BC3, H3C3

Column: medi-104-e42584.nxml-Table_11-exposure
Genes (7): H1-3, H1-4, H2AC12, H2AC13, H2BC3, H3C3, HMOX1
